Gene lists read by software from the paper's tables and supplementary files (Rummagene). Names were converted to human gene symbols, whatever the organism studied; row order is not kept.

Genes (17): CLPX EP300 MAP2K4 MID2 NEK2 PC PCNA PML RB1 STK39 TMOD3 TTK TUBB TUBB4A TUBB4B VAPA XRCC3
Column: jci-134-180347-s181.pdf-5-Unnamed_1

Paper: PMC11645142
